Paper: PMC10709000
Source: Rummagene, which extracts columns of genes from supplementary tables. Genes are given as human symbols even where the study used another organism, and not in the table's order.

Column: main.nxml--Gene
Caption: these 200 genes, 13 were differentially expressed in preeclampsia (P < 0.05) (Fig. 2, **Table 4**)  Overlap between differentially methylated (FDR<0.10, n = 263) and differentially expressed (P's < 0.05) genes associated with preeclampsia in the VDAART (n subjects = 125).aARPC2KLK6CDK4TRPM1JAG2FOSZNF114JAG1WWTR1SYNPRCBLN1RPS15PSMA7
Genes (13): ARPC2 CBLN1 CDK4 FOS JAG1 JAG2 KLK6 PSMA7 RPS15 SYNPR TRPM1 WWTR1 ZNF114
